Gene lists read by software from the paper's tables and supplementary files (Rummagene). Names were converted to human gene symbols, whatever the organism studied; row order is not kept.

Genes (7): ALDH1A1 DCN GAPDH WT1 GATA6 EPCAM SPP1
Column: cmar-10-5461.nxml--Gene
Caption: The top six genes evaluated by connectivity degree in the PPI network were identified (**Table 3**)  Top six hub genes with higher degree of connectivityWT1SPP1DCNEPCAMALDH1A1GATA6

Genes (6): GATA6 WT1 ALDH1A1 EPCAM SPP1 DCN
Column: cmar-10-5461.nxml--Gene_symbol
Caption: The top six genes evaluated by connectivity degree in the PPI network were identified (**Table 3**)  Top six hub genes with higher degree of connectivityWT1SPP1DCNEPCAMALDH1A1GATA6

Paper: PMC6234989
